Gene lists read by software from the paper's tables and supplementary files (Rummagene). Names were converted to human gene symbols, whatever the organism studied; row order is not kept.

Genes (29): ACTA1, ACTB, CASP3, CDH1, CFTR, DISC1, EGFR, EIF1B, EIF6, EPB41, FYN, GH1, GRB2, HLA-B, IKBKE, IKBKG, MAP3K3, MCC, MYC, PRKAB1, RIPK3, SMAD3, SRC, TNFRSF1A, TP53, TRAF6, VHL, YWHAG, YWHAZ
Column: 1471-2105-10-114.nxml--Gene_Symbol
Caption: have been ranked using two measurements: the hub degree and the sub-network specificity score (S**3**)  Top30 mediators with prioritized sorting excluding midbody queriesHTR3AKIAA0133PPP1R14BDOCK7GEFTLCTOPHN1PLEKHG2MYT1PLEKHM2TOR1AIP1MALLARPC5FLOT2ESPL1ASPMCASC3CD163MCF2LDIS3L2KTN1ARPC4SRGAP1RPRMSEC24DNRAPPLP1SEPT11ABCC2ACP6ActinCytokinesisMembraneRho proteins4

Genes (30): ABCC2, ACP6, ARHGEF25, ARPC4, ARPC5, ASPM, CASC3, CD163, DIS3L2, DOCK7, ESPL1, FLOT2, HTR3A, KTN1, LCT, MALL, MCF2L, MYT1, NRAP, OPHN1, PLEKHG2, PLEKHM2, PLP1, PPP1R14B, RPRM, SEC24D, SEPTIN11, SRGAP1, TOR1AIP1, URB2
Column: 1471-2105-10-114.nxml--Gene_Symbol_1

Paper: PMC2683814
